Gene lists read by software from the paper's tables and supplementary files (Rummagene). Names were converted to human gene symbols, whatever the organism studied; row order is not kept.

Genes (6): ALDH1A1, FCGR1A, GAPDH, PDGFRA, PDGFRB, PROM1
Column: jcav08p2142.nxml--Genes
Caption: Netherlands according to the manufacturer's instructions. Real-time PCR analysis of candidate genes (CSC-related genes: ALDH**1**)  Sequence of primers used in real-time polymerase chain reactionALDH1IGFR1PDGFRAPDGFRBGAPDHOct4NanogSox2C-mycCD133

Paper: PMC5559977
